Paper: PMC8920412
Gene lists read by software from the paper's tables and supplementary files (Rummagene). Names were converted to human gene symbols, whatever the organism studied; row order is not kept.

Column: v1.xml--Nr
Genes (7): C5, C4A, C6, C3, C7, C9, C2
